Paper: PMC11086901 (part 1 of 6)
Gene lists read by software from the paper's tables and supplementary files (Rummagene). Names were converted to human gene symbols, whatever the organism studied; row order is not kept.

Column: pbio.3002607.s024.xlsx-Fig_7E-Gene; pbio.3002607.s024.xlsx-Fig_7F-Gene
Genes (5): MYH11, P2RY13, STX4, CX3CR1, TIGAR

Column: pbio.3002607.s026.xlsx-C1vsCO-Unnamed_1
Genes (296): FSD1, DGKH, CA12, IL16, TDRD5, BTN3A2, CFAP43, CNN1, SRGAP2, EPB41L5, AGBL2, ACTG2, ETV1, VWA3B, DNAH10, EDNRB, FBXO32, EPHX2, SYTL1, SCGN, SLC29A1, SPHKAP, OXTR, PATJ, ATF7IP, MYOCD, DRD2, ACADS, NPL, SLC40A1, RORC, FGGY, WDR49, DEGS2, FAS, SRGAP2B, NFIA, C11orf65, OR7C1, DNAH2, ANKRD6, OBSCN, DPF3, HPSE2, CACNG4, GABRQ, S100A4, IRF6, CFAP100, CEP83, KCP, MCOLN1, GRM4, ZNF556, ZNF44, STRIP2, PRIMPOL, ODAD1, ZIC1, ZNF521, CECR2, RIMS1, STK32A, FNBP1L, PCBP3, KRT31, ECHDC2, RAVER2, STK33, TSPAN18, TIMP4, TFAP2A, RGS8, CCDC175, ZIC4, MEIS1, ANKRD34B, POLB, CCDC78, RGS9, SLC35F4, CFAP73, VAX2, PIK3C2A, KLHL13, SLC47A2, TRPC1, PLN, GNAZ, DNAH12, PREX2, TRIM72, WNT2, SULT1C4, DMGDH, RELN, SNTB1, GLIPR1, GLUD1, IL17RE, GPRC5C, PER3, COL3A1, LINGO3, HSDL2, DOK7, TBC1D31, FBXO36, PCSK9, MYH11, GOLT1A, DONSON, FSTL5, HKDC1, DOCK4, EFEMP1, HADHB, ETFDH, DPY19L3, ZNF823, GPRIN3, PTPN7, PHKA1, TENM1, LAMC2, LUZP2, ZXDA, CERKL, GINS3, COG2, CCDC146, UST, ZNF600, MBD2, PKIB, LAMA1, C1orf216, ATP2A3, ZNF883, PAX6, THBS4, ME2, ZFAND4, TRMT9B, COL4A3, ETNPPL, DES, CHN2, ITPRID1, OTOF, SYNE4, POTEE, ELMO2, ACAA2, BEST3, SVEP1, IVD, PRLHR, ALDH1A1, CBLN1, AHCYL1, PNMT, HFM1, GPR88, BTN3A1, ZNF442, GRID2, ACTA2, DACT2, SPAG17, MYLK3, CLCNKA, PCP4, ECI2, C3orf70, PCP2, VSX1, NOS1, TMC2, CBLN3, ANKFN1, CCNJL, SNX12, SLC4A1, INSYN2A, MYO18B, KCND1, ZBTB10, DNAAF1, ACTN4, LIMA1, SSBP3, MGP, H1-5, SCUBE3, SHISA8, PCCA, MARCHF3, CBLB, SLC26A5, PDE10A, MME, CDYL, RASL12, MRPS17, SOCS2, ODAD2, EHHADH, PENK, CPVL, GALNT5, GRID2IP, CFAP299, ACKR2, GALNT12, HPS5, ATAD2B, RCAN3, PCDHGB1, DNAH5, STAC, SYCE2, CFAP58, PCOLCE2, PTCD3, LGR6, DRC7, ITIH3, APOE, SLC13A4, TMEM231, ZNF83, IGSF1, MPP3, AK7, APOL6, LRRC74B, NUAK1, PDE9A, HADHA, TLL1, ERC1, H2BC9, MEGF11, EPHB2, IFI44L, GPR149, PDZK1, BTN2A2, SFRP5, MYCBPAP, CHD7, MDGA1, DBP, ADAMTS2, MAOA, MAB21L1, AOC3, GRAMD2A, C6orf141, PRR29, PAXIP1, TIGAR, SMUG1, ZNF354C, PCDHGB7, ZNF737, EXPH5, RIDA, MYT1, PCK2, CDC42EP3, CACHD1, FAM131B, FZD7, EYA1, USP45, ZNF433, PCDHGA4, PPP1R17, RSPH4A, USP3, DTHD1, GPR143, ASRGL1, COCH, TMEM116, ZIC3, LGR4, MAPK15, CFAP157, ARHGAP6, VNN2, P2RX4, PZP, MINAR1

Column: pbio.3002607.s026.xlsx-C2vsCO-Unnamed_1
Genes (455): COL4A3, ANKRD34B, ODR4, ACADS, MTF2, LGR4, MEIS1, GRAMD2A, POLB, TMC2, DPH5, COG2, MARCHF7, SLC6A11, EDNRB, ANKFN1, LCLAT1, PNMT, SLC2A12, INTS10, GIPR, ZNF600, NTRK2, TECR, CFAP43, SDC4, GPR88, PTCD3, USP3, HFM1, PRLHR, TUBB2B, FNDC1, ZIC1, SH3PXD2A, FIBIN, EPHX2, CORO2B, SULT1C4, IL16, NUDT7, ARHGAP19, RIC8B, FAM219A, TRMT9B, KLHL27, RCC2, TGS1, C16orf89, PRPF38A, N4BP2L1, CELSR2, DEGS2, NSUN2, ZBTB10, MON1A, TTPA, KLHL1, EFEMP1, RWDD3, INSYN2A, MTM1, NEK1, TRIM72, SGMS2, MAPDA, SVEP1, CYB561D1, JADE2, PKIB, APOE, OGA, MCCC2, ATAD2B, LPCAT3, FGGY, SAP30L, SRFBP1, FERMT2, PEDS1, SMPD4, ACAA2, PABIR3, AASDH, PCK2, RIMKLB, GSTA4, ZNF442, ZMYND8, RABIF, DPF3, ME2, PM20D2, EML5, PFKP, TBC1D31, STK32A, APOL6, FSAF1, TENT5C, IVD, NEUROD1, BMPR1B, RAVER2, PCDHGA3, UTY, PON3, SEC23IP, SPHK2, ASPH, MEIS2, RPIA, MAN2A2, PCDHGB1, RORC, EIF4EBP2, RAB34, FSD1, STX17, IFI44L, ZIC4, CEP83, TENM1, USP9Y, TLCD1, GALNT5, EPB41L5, PRSS35, FAM174C, PCBP3, ZNF441, STX4, OSM, DTHD1, SMG5, PCDHGA4, BACE2, MBD3, IDH2, QTMAN, IFI44, DMGDH, PRPF3, ITPK1, SPACA6, EML2, SLC4A4, ZNF521, TENT2, DENND4B, INTU, PNPLA6, TIMP4, ETV1, MID1, SYTL1, SCAF11, MAOA, TRPC1, GADD45A, ZNF883, LAMC2, ZNF737, SRRT, DRD2, ZNF334, LUC7L3, IFI6, XPA, SAMD1, EPHB2, C6orf141, CA12, CEP57, PCDHGB5, PCCA, SLC49A4, MTERF2, STOM, GRID2IP, GPRIN3, C3orf38, ZNF44, TIGAR, MSH3, TMCC2, ARHGEF18, SLC26A5, SSPN, TMEM184B, AGT, GDNF, LUZP2, RIMS1, KIF20B, RNF135, ADAMTS2, COBL, IL33, GPALPP1, AP5Z1, SLK, FAM131B, FNBP1L, PPP1R1B, PEX3, KRABD5, ELMO2, LIMA1, SPNS2, PDZK1, NFIA, USP31, C9orf72, OXTR, GRID1, RASL12, PPP1R17, PRELP, ERC1, MGST1, CHRNA1, PAXIP1, SEMA7A, ALDH2, ORC3, CNKSR1, C6orf62, RHOBTB3, ZIC3, CD226, GRM4, ZNF569, PAX6, STRIP2, LUC7L, DDX60, PIK3C2A, TMUB1, TMEM200C, GNAZ, ZCCHC7, LONRF1, ETFDH, DENND6A, SNTB1, ST3GAL4, SLC4A1, CD1D, SPON1, ZNF772, WDR55, IL17RE, GRID2, BEST3, FBXO32, PTGS2, ISG15, BTN3A1, STAC, ZNF763, CFAP91, MCM6, POU6F1, PDSS1, SHISA8, PRDM8, MFSD12, ACTN4, MDGA1, WRN, CAMK2D, SLC40A1, ZNF205, ZFP37, GMNN, MRO, GPD2, ZNF433, DGKH, STAT1, PI15, SLC35F5, MBD4, ALG13, CERS1, TXNIP, ODAD2, CBLN1, INTS6L, NFKBID, EGFLAM, TNFSF18, CFAP58, CBLN3, GPR149, ECHDC2, CRYZL1, COL13A1, CAPRIN2, EYA1, RBM43, CLCN6, ECI2, PCDHGB7, NUP210L, AKR1E2, DECR1, CPNE3, PREX2, H2AC20, PLXNC1, CA1, AHCYL1, RCAN3, RABGGTA, PRIMPOL, MYCBPAP, ADAMTSL1, ZNF354C, RSPRY1, CCNJL, GLUD1, KIAA0930, FSTL5, ITPRID1, H2BC9, SDS, IGSF1, MMP28, STK33, MCOLN1, SEPTIN8, TMEM161B, EXPH5, KCP, ZNF157, ETNPPL, HSDL2, MPP3, MKS1, IRF6, USP18, TFCP2, NSMAF, CYP4F11, KATNBL1, CHCHD4, GPR137, MINAR1, HMGN1, HPS5, GPRC5C, GIT1, TANGO2, JMJD1C, ACOX1, PPWD1, DNAJB12, TNS1, IFT81, B3GAT1, EHHADH, PATJ, CBLB, GALNT12, CSNK2A1, PCSK9, SEPTIN2, CD2AP, GPC5, SLC35F4, ADHFE1, ZNF660, EGR1, H1-5, CSTF3, SMTN, INKA2, PACS2, CENPU, SAXO6, MNAT1, BTN2A2, VSX1, PHKA1, ZNF556, ZNF518A, FGF2, ATF7IP, SHF, ANP32E, RGS8, ALG10B, NIPSNAP2, FPGT, SUMF1, CDC42BPG, NPL, SLCO3A1, ALDH1A1, PITPNC1, CCDC175, NMD3, PAMR1, LNX2, HADHA, SLC38A2, CERKL, PDE10A, FAS, CYBRD1, CPE, DPY19L3, MME, TMEM67, PTPRU, GCOM1, HMGB2, HPR, PENK, ZSWIM2, ZNF730, ZXDA, NECAB3, MYT1, DUSP7, ALDH5A1, MAB21L1, NTSR2, P2RY1, PPARG, MPO, MDFI, ALDH6A1, ANKRD6, KRT31, SLC22A5, SKP2, CLTCL1, VWA5A, CLIP2, JADE3, COCH, HKDC1, ZNF823, CDYL, SFRP5, CACHD1, PCP2, P2RX4, RIDA, C3orf70, COX15, FAM171A1

Column: pbio.3002607.s026.xlsx-C3vsCO-Unnamed_1
Genes (283): CIMAP1B, CDYL, USP3, EML5, GRAMD2A, MON1A, KCP, NPL, LRRC74B, AMOTL1, DES, FLT3, CCNJL, PRR29, SNTB1, JMJD1C, GRID2, LCN15, WDR49, HFM1, OXTR, IGF2BP2, RAVER2, ATF7IP, ACAA2, SLC6A5, OGA, POLB, ANP32E, PPP1R1B, PCSK9, TBC1D31, IGSF1, RGS8, APOL6, DPY19L3, ECI2, EBF1, ETFDH, ALDH1A1, SDC4, CA12, SLC4A1, COCH, KIAA0930, ERC1, H2AC21, CA1, KLHL13, SLC26A5, DNAH12, SEMA3G, TLL1, C1orf87, TXNIP, GLUD1, EFCC1, SELENOM, MEIS1, FZD7, ZNF521, CENPU, TENM1, HPS5, SLC35F4, STRIP2, COL4A3, MAB21L1, PLXND1, SMUG1, MPP3, CHD7, GIPR, RGS9, ZNF600, ZCCHC7, ZNF730, PKIB, PCK2, ABCC9, MID1, PENK, ARHGAP18, SLC47A2, EXPH5, CFAP100, ZNF442, CCDC170, DRD2, AK7, COL13A1, H2BC9, VSX1, MAN2A2, STOM, IFI44L, PRLHR, EHHADH, PCCA, GPRIN3, GPRC5C, PIK3C2A, ZNF823, AGBL2, PATJ, SYTL1, SVEP1, CPVL, DRC7, EFEMP1, DMGDH, CFAP43, FBXO10, TIMP4, CLCNKA, ZIC3, AHCYL1, ZIC4, ITPRID1, CERKL, MINAR1, RIMKLB, FSD1, BTN2A2, ADAMTS2, EYA1, PITPNC1, HSDL2, TRMT9B, STK10, CBLB, MYLK3, MAOA, SPAG8, IFI6, IL17RE, ADHFE1, THBS4, DGKH, DPF3, BMPR1B, DENND4C, FGGY, PCP2, CLCN6, BTN3A2, PCDHGB7, C6orf141, PCP4, EPHX2, SYCE2, RIMS1, STAT1, CREB3L4, SCGN, ODAD2, MCOLN1, CFAP58, PLCB4, TEX9, GPC5, JAKMIP3, OTOF, ZNF737, PRIMPOL, MPZL3, SNCAIP, IL16, SLC6A11, MYCBPAP, CYB561D1, EPHB2, RORC, TMEM184B, MTF2, GMNN, VEPH1, UST, BTN3A1, FBXO36, CBLN1, ME2, STK33, WDR62, DDX60, SHISA8, RCAN3, ZFAND4, ETV1, CBLN3, RPE65, SPAG17, GPR143, GADD45A, APOE, SULT1C4, FIBIN, GRM4, RELN, ANKFN1, DOK7, BRPF3, LONRF1, TSPAN18, CLNS1A, MAPK15, ABCC10, TRIM67, DTHD1, NFIA, EGFLAM, LUZP2, GPR88, USP45, PAX6, PDZK1, IRF6, KRT31, BEST3, FSTL5, EPB41L5, GPR149, ZNF433, LGR6, SRGAP2B, CD2AP, PZP, RIDA, SGMS2, HADHA, LFNG, GNAZ, JADE2, CFAP299, TRIM72, TRIM38, ETNPPL, ZBTB10, GABRQ, P2RX4, DACT2, TMC2, SHISA6, FAS, GCOM1, ZIC1, FAM131B, PDE10A, GALNT12, GALNT5, PPP1R17, ANKRD34B, FBXO32, CFAP157, ASPH, ALDH3A1, SPHKAP, NTRK1, MYT1, TUBB2B, ZNF83, RAB34, CYBRD1, CCDC175, RABIF, INSYN2A, MME, PTPN7, LAMC2, TRPC1, USP31, C3orf70, DEGS2, HMGB2, ATP2A3, ISG15, MDGA1, PCBP3, ALDH2, GRID2IP, LIMA1, H1-5, SFRP5

Column: pbio.3002607.s026.xlsx-C1vsC234-Unnamed_1
Genes (558): OLA1, SAR1A, PPP1R12A, OCIAD1, KMT2C, BANP, TMEM184B, PDE9A, TPGS1, UBE2J2, B3GAT1, RHNO1, SUPT16H, TMCC2, PPIH, FOXP4, DYNLT3, COBL, C11orf58, POLR3H, PGCKA1, GPR137C, FUNDC1, LEMD3, MFAP4, TAB3, PSMC1, ANKRD11, CSKMT, TMEM14A, ATP6V1B2, SPECC1L, TGFBI, ATF7, B4GALNT4, GK, PRPS2, MARCHF3, ZNF664, CDK18, HMBOX1, MEF2A, MDH1, MTURN, KIF1C, ZSWIM9, COPS8, FAM193A, SLC41A1, GAD1, BACE2, KNOP1, CCDC141, TIMM23, FASTKD2, DACT3, DPP8, VEGFB, MICU1, HMGB2, ODAD3, EVC2, PGPEP1, CCDC71L, SOX21, H2AC8, DDX3Y, TMX3, FAM221A, NAV1, HIPK2, AQP9, ATP5PB, C19orf25, CRABP1, ZNF69, ZNF540, JAK2, GALNT11, ZNF394, MRPS6, ADSL, C1orf226, ATP5F1A, VASH1, VPS25, PRKCI, TBL1X, S100A9, SCYL2, SMTN, UBALD1, G3BP2, TFDP2, NOL4L, MINK1, MAT2B, USP9Y, ARMCX5, SPRYD7, PAIP2B, TRAPPC11, PPME1, PCNX1, LGALSL, BICRA, GNL3, SLC47A2, SCG2, PEG3, UBE2N, KDM5D, PJA2, ST6GALNAC6, POP7, CDK11A, COL6A3, NCF2, HSPA14, PEDS1, WNK1, WWC1, GPATCH2, PSMD9, ARL1, NME1, GNA12, NSUN3, MTG1, UCHL5, KIF5B, CISD1, MYO18A, SNU13, BEX4, C2CD5, DTX2, TRAF2, XPNPEP3, ORC4, DSN1, RANBP3, WNT2, EIF3M, DGKE, ERGIC1, CSF1, DENND2A, PTPRM, SNRK, CIP2A, RSBN1, PPP1R2, PKP4, PALLD, TGFB3, OPA1, GPRASP2, MKNK2, HIF1AN, NRXN3, SF3A3, NAP1L2, PAM16, CIAPIN1, NDFIP1, SASH1, BEX5, VDAC1, API5, BLVRA, MAP4, COPG1, HIPK1, ARID1A, ZC2HC1A, ANKRD37, MNDA, SAMD1, SH3PXD2A, PITRM1, PJA1, HMGN4, CIPC, PREPL, ANKRD18A, RAN, GLMN, DHX57, TFG, VMP1, INPP5F, C7, FAM53C, ANP32B, RNF220, VMA22, CLDN9, EDEM1, UBA5, LIN7A, FAM174A, YWHAZ, RAB18, PDIK1L, ZNRF1, RPS6KA6, APBA3, PSD2, SLC25A53, CHST12, PPP2CA, BCAT1, MBP, TMCO1, TOB2, ZNF25, CXCL8, UBE2V2, BBS7, VGF, CABP7, PIAS4, NACC2, MAP4K4, NIBAN1, BLMH, ANKRD40, ZNF853, SLC7A14, MTMR3, B3GALT5, METTL15, NAP1L5, THRA, ZNF711, SMARCC1, CADM2, MEGF11, APLP2, MMADHC, KARS1, PROB1, GOLT1B, ATP6AP2, CENPB, RAMAC, DCLRE1A, DST, CNOT3, PHF14, NRBF2, TSNAX, DMAC1, DNAJB14, ELAVL3, PLEKHB1, ZNF670, FAR2, RAB6A, POU3F3, TRAK1, BEX3, MTMR1, CFAP251, PLIN4, SUPV3L1, PHACTR4, TIGD5, FAM171A1, GAD2, QPCT, VNN2, TEX14, FARSB, SPOCD1, STH, ENO2, EPSTI1, FBXO21, C1D, TCEAL6, SMOC1, ITPKB, EIF2S3, SELL, MYEF2, FASTKD3, ABRACL, GYG2, DNASE1, C17orf58, RBM38, CERS4, RXRA, SLC16A14, SMO, DUSP7, TXNDC15, TCEANC2, SAMD4A, SLC39A11, LRRC40, PLBD1, YWHAB, ZNF441, MFSD12, SLC25A29, STEEP1, MAPK6, DDX24, NMNAT1, ARHGAP31, AJM1, NDFIP2, TRIM41, BLOC1S2, PFDN4, ACTR2, ANXA7, ATP6V1G1, C5orf22, ARL6, MCRIP2, CCNJ, BEX2, JDP2, TP53INP2, CCDC81, RILPL1, KDM1A, BLTP3B, SLC25A40, KPTN, KCNN3, PANX1, PCSK1, USP10, EPN2, PCYOX1L, CDC27, WDHD1, MACF1, CDK5RAP2, COQ3, SPARCL1, LYST, ATL2, HYCC2, KRAS, LAMB1, UQCRC2, BPTF, FCN1, KMT5A, MTSS2, COG8, DYNC1LI2, IRS2, ALG8, ATP6V1H, PRDM16, ASXL2, OBI1, NKX2-2, PI15, ZNF771, MARCHF8, USP11, AKT1S1, CDK11B, TXN, MEX3A, DNM1L, OLFM2, CTDSPL2, LILRB3, ATAD1, FRMPD3, GPR35, DFFA, FBXW4, CNTNAP2, NXPH1, NEU3, MTERF3, BAG4, FAAP20, SPECC1, RUNDC3B, PTDSS1, DKK1, IL1R2, FCGR3B, DNAJA2, SYVN1, ZMYND10, ZNF57, ADAP1, PARP2, SFMBT2, ZFAND3, GTF2A1, ENY2, TSPYL5, AGFG2, ETV4, KRR1, MAP10, CEP295NL, TTLL11, ZNF184, GRPEL2, ANAPC1, TRIM65, FBRS, L3MBTL3, ALG12, MRPS21, SALL3, MCM7, TRIM8, DLD, SLC4A1AP, ZBTB47, PHLPP1, MAEL, FBXL7, RNF2, TIMP1, GIT1, RPS4Y1, MAFG, NUP50, TRAK2, PPP1R13L, ISLR, CYRIB, GDF11, ADRA1A, MAD2L1, NAMPT, RAB2A, CD200, SUB1, CLGN, GHITM, FH, STX16, ATP5PD, SUFU, TSPYL1, ZNF768, BCAS1, SEC23A, MANSC1, TPRN, ARHGAP35, TUFT1, EHMT1, CHST6, MTPAP, PPIP5K2, IBA57, GPCPD1, RFX2, PSMD14, CD47, ATXN7L3B, FOXO4, DYNLRB1, MRPL32, FZD8, KBTBD8, TIPRL, DGUOK, CLEC18B, HNRNPA0, IGFBP3, ZNF658, MYORG, SPACDR, CYTIP, TOMM20, PSPH, C20orf96, SLC35E4, BRIX1, EGLN1, RNFT1, SPACA6, MPP1, CASC3, GPRASP1, IKBKB, RCAN2, DTD1, TBX6, ATG5, UHRF1, CERS1, RPE, SNX33, PACS2, ACOT4, FAM3C, RPA2, POLR3F, GET4, PAM, CCDC85C, MAVS, MT-ND3, CDK2AP1, PHTF2, GUCY1B1, AGK, VDAC2, TMUB1, CASP9, NSMAF, ANTXR1, ZNF267, GOLGA8A, RGMA, PPARA, CTDSP2, SRSF12, B3GALNT1, LYZ, CTSL, RSAD2, PAK1, RNMT, IGFBP4, NPTN, CYP20A1, WWC3, DSTN, ISG15, NDUFA5, GABARAPL1, PTHLH, ARL4A, CFAP36, ZFAND1, BEX1, ZBTB20, IREB2, NIF3L1, UBLCP1, SMG5, LTC4S, DLC1, GSTA4, TTN, CEP104, CYP1B1

Column: pbio.3002607.s026.xlsx-C2vsC134-Unnamed_1
Genes (16): KDM5D, TNFSF18, MCOLN3, CHRNA1, UTY, DDX3Y, MAOA, GABRQ, CABP7, SLC24A3, RPS4Y1, COL25A1, AKAIN1, USP9Y, SCGN, FNDC1

Column: pbio.3002607.s026.xlsx-ADvsCO-Unnamed_1; pbio.3002607.s027.xlsx-ADvsCO-Unnamed_7
Genes (390): DNAJB1, SIK2, ANKRA2, ZNF600, SVEP1, NAA25, TMT1B, HECA, MRGPRF, UST, POLB, GNAZ, CDIP1, OSM, PHKA1, MYLK3, WDR64, C11orf65, APOA1, DNAH10, ZBTB16, ZNF880, CASTOR2, SYCE2, AGBL2, BTN2A2, FBXO2, ZNF442, SHISA8, ELK1, SLC4A11, SNX12, BTN3A2, CEP83, CHRNA2, TFAP2C, P2RX4, MEGF11, CFAP157, HADHA, RCAN3, PRELP, MGP, SIRPA, CLTCL1, ZNF433, MIPEP, MYT1, TRPC1, GPRIN2, RBMX, ZIC3, SPAG17, RTL6, MKS1, AOC3, THBS4, AHCYL1, EXOSC9, ALDH1A1, LUC7L, BEST3, CFAP299, SFRP5, ZFAND4, ALG13, DNAH12, ZNF737, WRN, ZNF518A, ZNF763, ETNPPL, MFGE8, STRIP2, SRGAP2B, COCH, SLC47A2, LRRC74B, MTF2, SCUBE3, TRMT9B, MON1A, HPSE2, MINAR1, TMC2, SPHKAP, GALNT5, TRIM67, S100A4, PTCD3, PCBP3, SLITRK6, PFKP, EHHADH, TPR, WDR49, PNMT, FBXO10, PRLHR, ADAMTS2, EMP3, GLUD1, GRAMD2A, GPRIN3, FOXG1, FGFRL1, IRF6, GLCE, ZMYND8, TIMP4, DGAT1, SLC40A1, INTS6L, PLCB4, SLC1A6, ZNF44, MCOLN1, AKAIN1, TLL1, AMOTL1, HS6ST1, ZNF385C, DACT2, ZIC4, TMEM116, YY2, ZFP37, MEI4, SCGN, TCF7L2, PPWD1, SLC35F4, SRGAP2, IL17RE, MDGA1, SYNE4, HFM1, C6orf141, NEUROD1, GABRQ, SYTL1, ITPRID1, GPR137, ROBO1, PALM3, SLC7A2, GOLGA7B, CYB561D1, EXPH5, DNAH2, FZD7, COL4A3, MPP3, FSAF1, IL16, CDHR2, TRARG1, ATP2A3, ADAM33, TMEM163, ANKFN1, SPAG8, PDZRN3, FGGY, DTX3, FBXO36, BRPF3, CA12, ZNF883, ACKR2, SLC4A1, RORC, NPL, SHISA6, RIDA, SLC26A5, ACTG2, COL13A1, GALNT12, MRPS6, USP3, HGF, IGSF1, ZNF823, RSPH4A, VSX1, ITIH3, ZNF83, VAX2, KLHL13, NCAN, SEC23IP, GRID2IP, TENM1, TNR, ETFDH, TSPAN17, MYH11, LIMA1, ANKRD34B, POU6F1, RARS2, BSPRY, CCDC175, PLN, PCP4, H2BC9, PCOLCE2, NTRK1, ZIC1, ZNF556, SLC5A3, DPY19L3, ECI2, CIMIP6, ZGLP1, ODAD2, OXTR, ISYNA1, DOCK4, ZNF521, LASP1, TFCP2, EPB41L5, ZXDA, CCDC146, AK7, STAT1, DRD2, INKA2, UBQLN4, XPA, PTPN7, PCP2, ACTA2, KRT31, GRM4, SYNDIG1L, IFT25, PTPRU, ODR4, TRIM72, ADCY9, PATJ, LAMC2, GINS3, INSYN2A, RGS8, PARN, FOSL2, PPP1R17, RGS16, COG2, LUC7L3, CFAP43, PAXIP1, CENPU, MME, HSPA6, KATNBL1, C1orf87, EYA1, EDNRB, DENND6A, CDC42BPG, PKIB, MTERF2, CBLB, TP73, WIPF2, MYO18B, PLEKHM2, DES, DTHD1, MAPK15, CFAP58, ERC1, CYB5A, TMEM200C, NF2, SNTB2, NSUN2, ZNF14, KLHL17, CCDC78, FSTL5, NCK2, USP6, TSPAN18, STK32A, LHX9, RGS9, DRC7, GRID2, FBXO7, RARA, PEBP4, POTEE, DMGDH, PPARG, RELN, PDE10A, ZNF730, BBS4, PDZK1, GOLT1A, CD226, RIMS1, CDYL, ORC3, GABRA6, MAB21L1, CSNK2A1, ZNF671, CENPE, NTNG1, PTGES, ZNF75D, CLK4, RSPRY1, BTN3A1, LUZP2, ADAMTS5, OBSCN, DGKH, B9D2, CERKL, TERF1, EMX2, IL7R, GDNF, NGB, MAP3K19, DAO, TGFB2, NOS1, PCSK9, CRYZL1, DNAAF1, SAP30L, CBLN3, ODAD1, ETV1, ZNF439, MCCC2, AASDH, AMPD2, MYCBPAP, PHF7, MSX1, LGR6, PIK3C2A, ELMO2, KCP, ZNF354C, CPXM2, CCNJL, PCCA, PER3, EPHX2, PENK, STUM, HKDC1, JMJD1C, NECAB3, TMEM44, DOK7, LHX1, STAC, EFEMP1, PRIMPOL, MBD3, AK4, CHRNA3, CIMIP2B, PRR29, FLT3, CFAP73, LHFPL3, MRPS17, ZNF157, EFHC1, C3orf38, RASL12, MTHFD1L, GPR88, RPE65, CNN1, CACNG4, CBLN1

Column: pbio.3002607.s027.xlsx-C1vsCO-S4_Data_Differentially_expressed_proteins_genes_in_MSBB-BM36_MSBB-C1_vs_Control; pbio.3002607.s027.xlsx-C1vsC2-S4_Data_Differentially_expressed_proteins_genes_in_MSBB-BM36_MSBB-C1_vs_MSBB-C2
Genes (223): RPL14, RPL37A, PRRC2A, PTEN, DAP3, RPL21, ZC2HC1A, SLC30A1, CLINT1, HNRNPC, RPL27A, MORN4, RDH14, SGCD, MRPS12, CCNY, FYTTD1, RPL26L1, LMNB2, RPL6, RING1, SERPINB6, EIF4G3, OCIAD2, FARSA, BCAR3, ARPP19, MAT2B, TUBB4A, PPP1R2, SAP18, KCNB2, GIT2, POLR2H, ATXN2L, CNBP, MAP2, CELF2, AGAP2, TSPYL5, ACSL4, NFYC, TUBB2A, RBM4, KCNJ9, MTAP, POLR2G, BUB3, NOSIP, VSIR, ERF, ENSA, TCF20, WNK2, CRLF3, CMC2, CYB5R1, RABEP2, NUCKS1, RPL19, FKBP8, ABL2, SLC7A1, RBM22, CBLN4, ABRAXAS2, NMT1, CCDC177, NUDT16, POLR2A, CACNG3, RPS27A, NMNAT1, RBM39, COA6, RPS25, PRPF40A, RPS3A, HTATSF1, CPSF6, RPS6KA5, SLC25A22, TMEFF1, RAPGEFL1, POLR1E, SNX32, LSM2, DST, RPS23, PIP5K1B, RPL13, PEPD, NRIP3, GPRIN3, TTC39C, COG7, RPL34, SGCB, EEF1B2, FMC1-LUC7L2, TCEAL3, RSL1D1, RBM19, APOOL, RPS11, NECAP1, PPP1R37, SRRT, APAF1, HABP4, RPL3, SLC25A16, RNF40, CAMSAP1, CHCHD4, SERPINB1, SRGAP2, ANPEP, RPL31, KARS1, ZNF512, RPL24, SERPINB9, CCAR1, ATG3, ACTR5, UBR3, PHACTR2, MRPL34, GTF2I, RPL17, UGP2, PLPPR4, RAB6A, NUFIP2, SMC3, U2AF2, PABPC1, LARP1, SIN3B, UBAP2L, PSIP1, FBXL16, ILF2, HNRNPH3, SLC4A8, SRSF7, RPL36A, RPL32, RPS8, STAG1, CADPS, GOLGA5, HNRNPCL3, CCDC86, PRRT1, SLC1A1, MIMS1, JPT1, KIAA1191, TOMM22, LANCL2, SRSF1, SERAC1, FBXL15, CHCHD2, EIF4A3, NAP1L2, DLG5, MSH2, TMEM126A, ASH2L, RGCC, LRPPRC, AP1S1, RPL23A, CHTOP, MAP7D1, RPL7A, CTTN, MTPAP, SIRT1, WDR82, YJEFN3, YPEL5, RPS6, TFIP11, G3BP2, NEMF, CAMK2N1, HMGCS1, ZNF148, SAFB2, ATXN10, CACNG8, LUC7L3, RPL30, RPS3, RNF220, RPS17, SP3, DNMT1, RPL35, PIANP, ZFAND5, MKKS, SIPA1L1, SREK1, SLIRP, TAMALIN, RPL28, EPB41L1, FAM219A, BCKDK, ECPAS, RPL26, HPCAL1, DLGAP4, PCM1, LGALS9C, RBM15, RPL29, RCC2

Column: pbio.3002607.s027.xlsx-C2vsCO-S4_Data_Differentially_expressed_proteins_genes_in_MSBB-BM36_MSBB-C2_vs_Control
Genes (34): DDB1, PITPNB, TTBK1, MRPL34, YAP1, GAS7, MDK, FLT1, NF1, ERLEC1, NECTIN2, WBP2, TRAPPC4, MAP7D2, HSPB1, PSMB8, ZC2HC1A, TECPR2, PBXIP1, IQGAP2, HMOX2, FOLR2, ANXA2, DOCK3, CGNL1, TCP11L1, S100A10, TRIP10, CTHRC1, WASF3, TRAPPC2L, IRGQ, RUVBL2, ENSA
